Paper: PMC8858629 (part 3 of 3)
Source: Rummagene, which extracts columns of genes from supplementary tables. Genes are given as human symbols even where the study used another organism, and not in the table's order.

Column: CTM2-12-e702-s005.xlsx-EC_UP-Unnamed_0
Caption: potentially influencing the chondral lineage trajectory of microtia (Figure 4D and Figure S6D,E; Table **S7**)  Supporting Information  Click here for additional data file
Genes (246): SPRY2, CITED2, CCNI, LMO4, SET, SVIL, SMTN, G0S2, QKI, SLK, COTL1, SQSTM1, METRNL, IRAK2, LOX, KLF6, NFKBIA, IL6ST, HMGA1, RNF19B, AXL, MAPKAPK2, KIF5B, FOSL1, IL11, BRD2, CD82, UBE2E3, SMS, CHI3L2, VCP, SRSF4, SOCS2, SLC43A3, PABPC1, PMAIP1, TRIM28, LIMS1, UBE2Z, PIM3, HBP1, BRD4, IL33R, PRSS23, YBX3, BIRC3, CXCL2, BMP2, G3BP1, TSC22D1, MARCKS, PTP4A2, HMGN2, S100A16, CAV2, CYLD, UQCRFS1, OGFRL1, CCT7, ANXA5, ISG20, RPL13A, GLUL, HDGF, NIBAN1, CBR3, LPP, ICAM1, ITPRIPL2, TGIF1, SESN2, TCP1, B3GNT7, SRM, GEM, MIDN, TNFAIP2, UPP1, LPAR1, RPL7, UGCG, PPIG, CYP1B1, SERPINA1, CSNK1E, MAFG, NFKBIB, TRAF4, PLPP3, HNRNPU, IER2, CEBPB, IMPDH2, ANKLE2, SLC25A37, YWHAH, PTGS2, PNISR, BCL6, RASD1, EEF2, PIM1, ZFP36L2, IER3, ATF4, MAP4K4, EIF4H, RAP1B, EIF5, IFRD1, CLMP, SAV1, SRSF11, STK40, RNF114, KLHL21, SOCS3, LAMB3, HIVEP3, WDR1, SDCBP, TAPBP, CXCL1, PSMD7, PHLDA1, SOD2, TRAF1, NFKB1, CREB5, RAB21, MTHFD2, PPP1CC, TNIP1, ARRDC3, LIF, CEBPD, NR1D1, CXCL3, KLF4, FAT1, MRFAP1, PTPN2, UBA2, RPS2, CSF1, NFKB2, ZC3H12A, PLK2, FGFR1, JUN, PRKAR1A, MAP2K3, ATP2B1, SAMD4B, BTG1, DUSP2, EPS8, TUBB4B, ATP1A1, HMGN1, RELB, USP47, SLC15A4, SRSF6, CD59, CTNNAL1, CREM, BRI3, P3H2, WTAP, KCMF1, EIF3B, DLC1, CDO1, ARSJ, RYK, DSE, PHC2, ARHGEF2, SLC4A7, SRPK1, NCK1, WAC, PTBP1, ATXN10, JUNB, CAV1, PDLIM4, TIAM1, GGNBP2, DGKH, SOX9, CSRNP1, ACSL3, TPBG, MAST4, UBE2H, DFFA, NFKBIZ, LRRFIP1, GCLM, HSPA9, SF1, RPS20, JAK1, ID2, TNFRSF11B, CD44, MARCHF7, ANKRD12, SLC39A14, HNRNPD, PUF60, DUSP1, RASSF8, CAMK2D, KPNB1, NOP56, THAP4, MT-ND1, KLF2, FNTA, BTG2, KMT2A, GBP2, HNRNPH1, PSMD11, RPL23, EIF4A2, ERN1, RELA, RHOB, ABTB2, EIF4G2, TIFA, IFNGR2, ARHGDIA, IER5, GLS, KDM6B, CDC42, TNFAIP8, CXCL8, KLF5, FOSL2, CSDE1

Column: CTM2-12-e702-s005.xlsx-EC_DN-Unnamed_0
Caption: potentially influencing the chondral lineage trajectory of microtia (Figure 4D and Figure S6D,E; Table **S7**)  Supporting Information  Click here for additional data file
Genes (158): RPL32, ATP5IF1, DDX21, LAPTM4A, FTL, IFI27L2, COXFA4L2, TOMM7, S100A13, FBXO2, SSR4, TSPO, PDCD6, KIAA0040, FIS1, NDUFB2, C1QTNF3, TUBA1A, VIT, TSC22D3, SOD3, ACSF2, SERF2, CTSF, LIMA1, COL9A3, SPARC, HSPA1A, RPL10, NMB, SRPX2, GUK1, ENHO, RAMP1, VKORC1, CKB, MAGED2, MT1G, SDHA, MT1X, CNMD, SERPINA5, FCGRT, ECRG4, CD99, MDFI, MT-ND4L, HSPB1, FBLN7, MT1E, RABAC1, DDT, RNASEH2C, TSPAN6, CTSK, EMP1, MT1M, CTH, CST3, COL1A2, CUTA, SCRG1, PLCXD1, PFDN5, RPS25, PMEPA1, PDE4DIP, COX7C, MAEA, COMMD6, COPZ2, PPIC, SBDS, BEX3, RPS28, FGFBP2, MIA, S100B, TUBB2A, RPL30, RBP4, ITM2B, TCEAL2, PPIB, CALD1, NAA38, RPS21, PLD3, ITM2C, PRDX2, ETS1, TPM2, OST4, NXT1, CLU, COX5B, HMGN3, REX1BD, NDUFB7, CDKN1C, DBI, FKBP2, CLEC3A, FRZB, CXCL14, HSPB8, RPL11, COL11A1, COL2A1, ELN, BGN, CHST3, EMP2, DSTN, C12orf57, ITGA2, LDHA, GPRC5C, EFEMP2, SNORC, NDUFS5, FMOD, PPDPF, RPL34, COX7A1, NME3, NDUFB1, CYTL1, AZGP1, PCOLCE, RPL41, SSR3, PRELP, IL11RA, ATP5ME, ITM2A, CRYAB, EIF3J, CHAD, PRDX4, CCN2, UQCRH, RPS10, ELOB, FXYD1, PLAC9, MGP, DUSP14, UBB, SFRP2, UQCC5, HTRA1, SPINT2, NDUFA1, PNP, TMEM14C, ATP5MC2, TMA7

Column: CTM2-12-e702-s005.xlsx-IC_UP-Unnamed_0
Caption: potentially influencing the chondral lineage trajectory of microtia (Figure 4D and Figure S6D,E; Table **S7**)  Supporting Information  Click here for additional data file
Genes (238): CPE, NOP53, ANXA7, INSIG1, TSC22D1, CXCL3, SLC25A37, NCK2, ID2, GAREM1, TAPBP, SOCS3, DUSP5, CHI3L1, LPP, SAMD4B, CD81, CAV1, TMX4, EPAS1, APLP2, CAV2, MT-ND1, SDCBP, IGFBP3, ITGA5, STAT5A, ADAMTS9, RAB21, USP13, BRI3, CD83, DAAM1, MMP1, DGKH, TRAF1, FNBP1, CHMP4B, MT-ND2, BIRC3, PDGFRA, MT-ND5, HIVEP3, TNFAIP8, SLC43A3, PTGS2, YWHAH, NFKB2, S100A16, CCNL1, SPAG9, ESM1, SLC39A14, CXCL2, GCC2, COL6A1, BTG2, MXD1, ICAM1, CXCL8, VCP, ELL2, SIRPA, CD44, FOSB, IGFBP6, NUCKS1, LAMB3, RRAD, HMGA1, LAMC2, ATP2B1, MAPKBP1, TNFRSF11B, KLF3, PPP1R15B, DUSP1, FNDC3B, ACADVL, DYNLT3, DLC1, SMS, MAST4, RASSF8, COL6A2, RELB, CYP1B1, GTF2I, MBD2, OTUD1, TIMP1, NFKBIA, UGCG, ITGAV, CTDSP2, OGFRL1, RB1CC1, PDPN, UBE2M, MT-CO3, GOLGA4, PIM1, TNIP1, ALCAM, CX3CL1, PSD3, KLF2, MT-CO2, CEBPB, PHIP, SLC15A4, MARCKSL1, SMTN, GLTP, SULT1C4, JUND, RPL27A, TGFBR3, SCUBE3, QKI, EIF4A2, P3H2, TMEM37, KMT2A, RPL13A, CSF1, ITPRIPL2, STEAP1, APP, PNRC1, RYK, G0S2, GSN, NR1D1, CD82, CCNI, IL11, NIBAN1, TAF10, MARCKS, AKR1C2, CAVIN1, SOX9, SOD2, PRSS23, RPS11, AHCYL1, CSF3, TBC1D1, COLGALT2, RIPK2, RAB13, NR3C1, UBALD2, CXCL1, SESTD1, MYH9, LRRFIP2, PLPP3, MAP2K2, EPS8, UBE2H, EEF1A1, MT-ND4, LPAR1, IER3, MOXD1, JUN, GNAS, PDLIM4, RPS2, RHOB, RNF19B, SLC25A28, EVA1B, BCLAF1, IFNAR2, HDGF, EXT2, SERTAD2, SAV1, IER2, PHC2, CSPG4, ISG20, PPP1R14B, IL23A, UBE2Z, STARD10, CD40, IER5, EEF2, CLMP, TIMP3, EDIL3, PRKAR1A, IFNGR2, PTP4A2, JUNB, TRIM8, WTAP, KLF4, RPS20, ELF3, LOX, B3GNT7, KMT2E, HLA-C, MAP4K4, MT-ATP6, TUSC1, RPL7, DSE, C11orf96, TWSG1, ADGRG1, ZC3H12A, MTURN, GBP2, CEBPD, SERPINA1, CHI3L2, SLCO3A1, ACSL3, GNAI2, STK40, NFKBIZ, TNFAIP2, ASS1, FOS, ZNRF1, NOS2, VCAM1, ANKLE2, FGFR1, CYLD, SLC25A6, ID1

Column: CTM2-12-e702-s005.xlsx-IC_DN-Unnamed_0
Caption: potentially influencing the chondral lineage trajectory of microtia (Figure 4D and Figure S6D,E; Table **S7**)  Supporting Information  Click here for additional data file
Genes (166): HNRNPF, GLIPR1, CASP4, ATP5IF1, EIF5B, RAMP1, NME1, ITGA2, SUB1, RPF2, COL11A1, PPDPF, VKORC1, TAGLN, FAM133B, TMA7, CCT6A, MRPS12, SNU13, NDUFB2, MRPS6, BTF3, PAK1IP1, HSPB1, MAP1LC3B, BRIX1, PNO1, SLC3A2, PPIB, S100A1, HSP90AB1, MRTO4, ZNF593, COA4, COL2A1, BZW1, C12orf57, MTLN, H4C3, TOMM5, MYC, PNP, HERPUD1, WDR43, MT1G, RSL24D1, MRPL36, MSMP, NOP16, TFAM, PA2G4, NIFK, RPS21, S100B, NOLC1, GCLM, TXN, TSPO, SNORC, NPM1, CALD1, IL11RA, MIA, ATP5MF, C8orf33, PFN1, RRP15, EIF4EBP1, PRDX1, RPL36AL, CCN1, EIF3J, MT2A, UQCC5, HNRNPAB, TIMM13, TKT, CYCS, EBNA1BP2, RAN, SERF2, LIMA1, SBDS, MT1X, CXCL14, MYL12B, SFRP2, STC2, RPL22L1, MT1E, CYTL1, CLEC3A, DOK5, RCAN1, SNRPD1, ARID5B, ELOC, NDUFAF4, SCRG1, RPS10, CCT2, MT1A, TALDO1, SNRPB, COXFA4L2, TIMM10, ILF2, PMEPA1, NUCLEOLIN, SELENOH, CRYAB, CST3, ARPC5L, TIMM8A, SPARC, ETS1, U2AF1, CCNH, DDX21, FABP5, MGP, GSTO1, POLR2L, METAP2, DUSP14, LDHA, HMOX1, ELK3, MYL12A, EIF1AX, ECRG4, TRMT10C, GPATCH4, CNBP, SSR3, RSL1D1, SNAPC1, NDUFA1, MT-ND4L, COX7A1, SLC29A1, MT1M, MRPL32, ERRFI1, FTL, NNMT, DDIT4, PUM3, ELN, MRPL44, NANS, CHAD, RBP4, CCN2, FST, NUPR1, NMB, DKC1, PLAC9, SRSF7, REXO2, MAT2A, SF3B6, ATP5ME, DDX18, CHST3

Column: CTM2-12-e702-s005.xlsx-LC_UP-Unnamed_0
Caption: potentially influencing the chondral lineage trajectory of microtia (Figure 4D and Figure S6D,E; Table **S7**)  Supporting Information  Click here for additional data file
Genes (256): HLA-C, DYNLT3, BRD4, MAPKAPK2, GLTP, RNF19B, MT-CO2, CD81, HDGF, PPP1R14B, NFKBIZ, GNAI2, CTDSP2, NUCKS1, MYH9, UBE2H, EEF1A1, SOCS3, EIF3B, GNB1, SLK, IRAK1, CXCL3, PRKAR1A, NFIB, TNFAIP2, CEBPD, CYLD, RPL13A, FGFR1, SYNJ2, LAMB3, PTP4A2, ELL2, EEF2, ZNRF1, SLC43A3, SLC39A14, FGF2, KMT2A, RTN3, MT-ND4, ADAMTS1, MT-ND3, RASSF8, WTAP, KMT2E, BCL7C, GBP2, P4HB, TACC1, SAV1, IER3, MTURN, MT-ND2, RPL7, BRI3, ZFP36L1, PLPP3, PTGS2, CAVIN1, LPAR1, SERPINA1, IER2, EDIL3, TMEM158, MT-CO3, ALCAM, MMP1, NOP53, AHCYL1, GTF2I, CSDE1, ID1, TUSC1, TSC22D1, LAMC2, SWAP70, SMOX, MAP2K2, QKI, SAMD4B, STARD10, CXCL2, MTHFD2L, TRAF1, NIBAN1, RAB21, HLA-E, DUSP1, CXCL8, SOD2, CCL2, RELB, TNFRSF11B, MYO1D, RUNX1, NFKB1, MOXD1, EPAS1, ANXA7, RPS2, CYP1B1, YWHAH, G0S2, IL6, PSMD2, TPM4, P3H2, PTEN, STUB1, GOLGA4, NINJ1, APP, UBALD2, GNAS, PDGFRA, CXCL6, CCNL1, GNAI1, MT-ND1, SPRY2, SLC15A4, UBE2M, MPZL1, ATP2B1, IFNAR2, PHLDA2, AK3, SMTN, HEBP2, ITGB5, ALYREF, STEAP1, NR1D1, ATF4, IER5, SIRPA, CLMP, MARCKS, NFKBIA, PMAIP1, APOD, ID4, ACADVL, PTP4A1, SESTD1, S100A16, PNRC1, CSF1, JUN, TLE5, SDCBP, JAK1, AFDN, ID2, CHMP1B, PDPN, B3GNT7, GSN, ABI2, APLP2, CDCP1, EVA1B, CLPTM1L, HMGA1, SNX9, ICAM1, BTG1, MT-CYB, ATRX, FAM3C, MTCH1, RBMS1, ESM1, RPS20, JUNB, AKT1, UBE2Z, LOX, RAB13, OGFRL1, CHI3L1, CD82, CTSS, FOS, SRSF9, PSD3, PIM3, MT-ATP6, CXCL1, MT-ND5, ACSL3, CHI3L2, ZC3H12A, MXD1, FOXO3, VCP, NFKB2, RASD1, LRP10, MGAT4B, SNF8, BPNT2, BIRC3, ASS1, MGAT1, PHLDA1, FGFRL1, COL6A2, UGCG, ACTG1, TMX4, DSE, MBD2, TNFAIP8, CREG1, BMP2, RPS11, IL6ST, TNIP1, EEF1D, TFPI2, MAST4, IGFBP3, IL11, TRPS1, EXT2, TAF10, TMED2, CPE, HNRNPD, SNX3, TWSG1, IL23A, JUND, SLC7A2, PHC2, SPPL2A, RPL27A, RB1CC1, PDE4B, LPP, ATP1A1, CTDNEP1, RYK, CD44, ISG20, MAPKBP1, USP13, ITPRIPL2, TAPBP, GAREM1, IFNGR2, CCNI, MAP4K4

Column: CTM2-12-e702-s005.xlsx-LC_DN-Unnamed_0
Caption: potentially influencing the chondral lineage trajectory of microtia (Figure 4D and Figure S6D,E; Table **S7**)  Supporting Information  Click here for additional data file
Genes (184): BUD31, PFN1, MGP, RPL11, RPL30, CYCS, SSBP1, HMOX1, SSR3, FGFBP2, METAP2, MAP1LC3B, PSMB5, TIMM8A, SQSTM1, MT1G, BRIX1, RPL29, EIF5B, WDR43, PPDPF, RPS21, SUB1, PLA2G2A, NHP2, RPL5, VDAC2, FTL, DUSP14, ENY2, MIA, ATP5MF, EIF4A1, DDX21, HSPB1, EIF3M, S100A13, RPS13, MRPL44, SOD1, NDUFAF4, GCLM, SPARC, MT1A, PA2G4, CYTL1, RBP4, CRYAB, ELN, NDUFB2, RPS8, HSP90AB1, MT2A, MRPL36, EIF3J, SF3B6, SRGN, BZW1, TIMM13, MRPL32, ZFP36, MRTO4, ITM2A, RSL1D1, TAF9, PRDX1, NOLC1, TUBB2A, RRP15, SOD3, GLA, PUM3, C1QTNF3, ZNF593, APEX1, RACK1, PCOLCE2, COX7A1, SNORC, CHAD, LIMA1, SBDS, S100A1, MTLN, MT1E, NMB, ANXA1, STC2, REXO2, NOP16, MRPS6, TUBA1C, U2AF1, EBNA1BP2, PGD, TXN, NOP58, TRMT10C, RSL24D1, MYL12B, FHL2, GADD45A, SLC3A2, GLIPR1, FRZB, CNBP, ATP5ME, TMA7, SERF2, DKC1, PMEPA1, H4C3, ELOC, FST, RAN, S100B, HSPD1, SCRG1, SNAPC1, PNP, PNO1, FTH1, TKT, ECRG4, MYC, RPL37, PDCD6, PAK1IP1, NDUFAF2, UQCC5, SRSF7, CCN2, RPS10, SNRPD1, C8orf33, RPF2, MT1X, COA4, RPL34, TFAM, HERPUD1, CNMD, ATP5IF1, COL2A1, CLEC3A, FXYD1, NOP56, NUCLEOLIN, RPS25, CLU, AKIRIN2, TOMM5, PYURF, LDHA, RPS28, GPATCH4, BTF3, MYL12A, NIFK, CST3, COL9A3, FABP5, RPS15A, MSMP, EEF1B2, PLAC9, GSTO1, TIMM10, WFDC3, RPS27L, TALDO1, NACA, SNRPB, ILF2, SNU13, RPL22L1, NME1, RPS7, MT1M, SNRPD2, CCT2, RPL32, NPM1, TAGLN

Column: CTM2-12-e702-s002.xlsx-Sheet1-Table_S4_Transcription_factors_regulatory_network_in_chondral_lineage
Caption: the stromal lineage, which enriched for cartilage development‐related GO terms (Figure 2I–K and Figure **S4**)  Supporting Information  Click here for additional data file
Genes (15): PPARG, FOXP1, ETS2, SOX8, TWIST1, EGR1, NFATC2, TF, HMGA2, SOX9, HES1, SOX5, JUN, CEBPB, HIVEP3

Column: CTM2-12-e702-s002.xlsx-Sheet1-Unnamed_1
Caption: the stromal lineage, which enriched for cartilage development‐related GO terms (Figure 2I–K and Figure **S4**)  Supporting Information  Click here for additional data file
Genes (1164): NDRG1, GADD45G, PPP1R10, SEPTIN11, NPL, TAMALIN, SLC2A3, SESN2, ITGB8, VDR, FERMT1, PSD3, LTBP2, NFKBIA, NFKBIE, LIMD2, NDRG2, SINHCAF, CHI3L1, SLC7A8, ACTG1, S100A4, TAGLN, ERO1B, CREB5, APOD, LOX, SLC14A1, GFRA1, SSPN, HPCAL1, HAS2, MFGE8, JARID2, ATF5, CA8, ZBTB10, PCDH10, PKDCC, PARP16, TGIF1, GPNMB, SLC12A2, MDK, EIF4EBP1, COL15A1, GPRC5A, PPP1R15B, MSI2, SMOC2, CXXC5, DBP, SH3PXD2B, MAFB, NIBAN1, ZNF576, NRP2, BCOR, CDH11, C9orf72, SQSTM1, TBX18, GJA1, NR4A1, EHD4, FN1, BAALC, HSPA1B, RGS16, ETV3, LGR4, LIF, CCDC68, RHOJ, VASN, EFHD1, WARS1, DNAJB9, GAL, CD93, ACSL1, DENND3, SVEP1, ADGRL2, ANK2, S100A1, TES, RPS6KA5, AVIL, FHL2, PRRG4, FGD4, KCNG1, IFNAR2, KLF10, ICAM1, ID4, ITPRIP, HSPA5, COL9A1, AKR1C3, FAS, ID1, JAM3, PPM1J, CIART, JMY, IL11RA, RANBP2, UPP1, CKS2, NT5E, TNFRSF11B, FGFR2, NRP1, LMO3, AHNAK, PDGFRB, CCK, SEMA3E, SLMAP, SERPINA1, CCNG2, BIRC3, NR2F2, IL10, VXN, SIPA1L2, PRDM1, ARID4B, MN1, PTPRZ1, CA2, ITGA2, FYN, IGF2, PGR, MAGED2, FAM20C, WLS, RGS3, FIBIN, PCOLCE2, TWIST1, CMIP, AR, KLF9, GRB7, SNTB2, ARL4A, DOCK4, MFAP4, CTSC, ZFAND5, EPOP, RNF19B, MGST1, ADGRD1, MID1IP1, LBH, TLR2, PDLIM5, CRTAC1, ELOVL7, ARC, MSC, TSPAN13, EPB41L3, PHACTR2, FXYD2, PDE4B, IFNGR2, SCARA3, ARHGAP6, CHST1, TXNRD1, CSGALNACT1, CHRDL1, KLF7, ATP1B3, PTGDS, PIM3, HSD11B1, CCDC3, REV3L, DDIT4, KCNK1, SIK1, EFNB1, PALLD, CTTNBP2NL, IGFBP2, PLPP3, ATP1B1, ST3GAL5, RASL11B, TIAM2, MFHAS1, PNKD, CRISPLD2, ZFP36L2, WWP2, EFNA1, EHD1, ZEB2, TSC22D3, RBMS3, SERTAD1, TNFSF10, OAF, TBX2, FGFR3, ATF3, FRY, ID2, PAFAH1B2, ITPKB, CTSK, SKIL, ZFP36, SRPX2, CLIC3, AXIN2, SOX9, USP13, FRZB, GALNT13, CYP1B1, CLK1, ZNF385A, FHL1, CPEB4, GNG11, TSPAN6, ALKAL2, ANKRD28, WDR54, ZBTB2, CD40, HMGA2, BAMBI, IER3, CDH19, WNT11, PCDH17, ATP2B4, ZNF331, LPP, DLX5, C1QTNF4, SOX5, PDPN, SOCS1, DIXDC1, CCND1, DGAT2, SAV1, MCUB, ZNF608, EGR2, GREM1, GPR176, TNPO1, SGK1, ABLIM1, FABP7, MAF, HOXB2, NCF2, TRAF1, PRICKLE2, FBXO32, EDNRA, IER2, DGKD, CD9, PAPPA, LYN, RSRP1, PMEPA1, EFNA5, A2M, CHST2, LRIG1, LSP1, S100A13, IL33R, ADGRG1, MYADM, FBLN2, SLC29A1, CFH, VCAM1, GCLM, SPSB1, SPHK1, SSTR2, KLF3, TGFB3, S100A16, BHLHE40, KIF20B, HRH1, SHB, RND3, P4HA2, ICAM4, EGLN3, IER5, TSHZ2, LY6E, SMAP2, ERBB2, PRKCH, ING2, NAV2, C1R, HAPLN1, GNAL, UBL3, ITPRID2, KALRN, FTH1, SMAD7, ADAMTS9, NFATC1, RARG, HSP90AA1, GPC1, ST3GAL1, TCAF1, EMP2, DCLK1, IGFBP6, PMP22, COL5A3, LASP1, SLC16A2, MEST, PPP1R15A, BAG3, RHOF, PDK4, HMGN3, CLCF1, PTHLH, SOX8, TLNRD1, FGF5, SOCS2, CEMIP, PRELP, PTPN1, HS3ST3B1, FAM13A, FXYD6, SLC7A11, CCL3, DCN, CYLD, KLF4, ATOH8, CEBPB, ARL5B, SPRY2, DKK1, TNS1, PIGA, CYP27C1, PPP3CA, SERPINA5, H1-2, LMCD1, CYB5R2, TJP2, LRRC15, ITGA1, FBN2, RAMP2, CELF2, TSPAN2, BANP, PALM2AKAP2, ENHO, COL2A1, UACA, YWHAH, CCN1, SOX4, TSC22D1, TLCD1, NAMPT, GFPT2, CAV1, ZC3H12A, NOVA1, TIPARP, RORA, MRGPRF, BCL3, SFXN5, TIMP1, TMEM37, IGFBP7, TENT5A, CHD7, ANGPTL1, HSPH1, LBP, NINJ1, MDFI, MAGEH1, DNAJA1, IRF1, NOTUM, HES1, CEMIP2, TGFBR3, ARMCX1, IKZF4, KCNK5, CBX4, SYNE1, PDGFA, BCL2, OLFM1, ZNF423, CDC42EP4, FKBP4, NGF, MRAP2, SCRG1, SLC4A4, TSPO, MBNL2, ARRDC3, TSC22D2, FOXA2, UNC5B, NET1, MAP1B, SLITRK4, XAF1, SCGB3A2, NPR2, GPCPD1, RRAD, FBN1, DUSP2, SERPINF1, ABCA5, ABL2, FKTN, ANGPTL4, PGF, YPEL3, PAG1, TCEAL9, DENND2B, DNAJB4, WNK4, ST8SIA1, ELN, PLEC, HTRA1, MYC, CDON, KCNE4, RSPO3, ITGA5, SNUPN, SYNE2, SMAGP, FNDC3B, FST, PDE1C, SLC12A7, GEM, RIN2, CDK5RAP2, KDM6B, IGFBP3, DST, MYBPH, CCN2, CHPF, PDGFRA, BASP1, DUSP1, PDE4D, ABCA1, ZC3HAV1, LAMA4, HSPA8, GJC1, DLL1, CXCL6, SORBS2, PGM2L1, ALX1, MYO10, CCDC80, FOXC1, BCL2L1, SLFN11, RARRES1, ABHD2, VAMP5, RHOB, PTN, ESM1, MMP2, SLC41A2, STXBP6, MARCKS, ETV1, THY1, MAP2, LPXN, YPEL2, MDM2, CAVIN1, STMN1, ZNF711, AXL, MARVELD1, SCUBE3, GRIA3, PHLDA1, WWTR1, LRFN5, IFIT3, TNXB, MAPKBP1, PCSK1, DDAH1, TMEM158, LNX1, HEG1, PGM1, CACYBP, B3GNT7, NAV1, CALD1, EN2, CDO1, KCTD12, ZBTB16, IER5L, MYO1B, CSPG4, COL5A2, NCOA7, AQP1, RFLNA, HMGB2, NR1D1, STC1, CCNL1, KCNA1, MAST4, SPARC, ING1, EGR3, FSTL3, SYN3, ANPEP, SMS, ISM1, ACAN, FAM89A, ZFP36L1, PPP1R14C, FOXD1, STK38L, IL1R2, CDC42EP3, SRGAP1, KANK1, TNIP1, IGF1, C1QTNF3, MALL, GZF1, ARHGAP24, RFPL4B, BPGM, SOCS3, EZH2, CD55, BCL2L11, DACT1, COPZ2, TNFAIP2, P3H2, FOXO1, COMP, ABL1, ABI3BP, POLR1G, EPAS1, SEMA6A, RND1, MIDN, NEDD4L, FLNC, TP53I11, SPOCK1, FOS, JAG1, AHCYL2, GPM6B, MYLIP, DNAJB1, MATN3, CXCL1, MGLL, VIT, CDC42EP1, COL6A2, SLC6A6, SPRY1, PTPN22, CXCR4, PLS3, FRG1, ABTB2, DDX3Y, ANXA1, DGKH, SEMA7A, STC2, BMP2, DOK5, S100A10, TRIM25, CDKN1C, SOX7, APOL3, AGPAT4, BMP4, CRIP2, PIK3C2B, HAPLN3, NFKBID, THBS4, FMOD, NHERF2, KIAA0040, LDLR, SNAI1, RBM23, ERRFI1, LAMB3, AHR, NRG1, MTHFD2L, BAZ1A, ITGA6, SRPX, SSR3, RGS2, NECTIN1, CCL20, ZMIZ1, OSR2, FOSL2, EGR1, CNKSR3, PIK3R1, PITX1, AMIGO2, COL6A3, SDC4, TPM4, STAT1, NKX3-1, IGFBP4, CPEB2, PRG4, TMEM100, EPHA2, SEPHS2, ISG20, HSPG2, FTL, SOD2, MSX1, BDNF, PTX3, MEF2C, RALGDS, DSEL, COL3A1, AKR1C2, POU3F1, FCMR, TMT1A, DPYSL3, COL11A1, PDZK1IP1, SERPINE2, STON1, ST3GAL6, MARCHF3, PPM1K, SLC25A37, TMX4, PHLDB2, LSAMP, BMERB1, MAB21L2, LAMC2, GAS7, FLNB, FNIP2, HS3ST3A1, MED24, EZR, RAMP1, G0S2, CHST11, PTGES, RFTN2, COL27A1, TRIB1, CFLAR, GSN, BMPR2, SEMA6D, TPM1, AKAP13, PLK2, PPP1R3B, DPYSL2, SLC25A4, MOXD1, FRMD6, FGF18, TNFRSF12A, SFRP1, CBLB, ETS2, RBPJ, KCTD4, TMSB4X, MAGI1, MYO5B, IFI16, CFL2, TNFAIP8, HEY1, GADD45B, MSX2, WIPI1, STAC2, HSPB1, TSHZ1, H1-10, NR4A2, SERTAD4, GPRC5B, CYP26B1, JUNB, DUSP5, MAN1A1, KCNMA1, SLC43A3, NFASC, PRDX2, B4GALT1, PPP1R12B, PCDH9, ANTXR2, SMAD1, CA12, CHST3, KLF11, TXNIP, TENT4A, PBX1, PLEKHO1, TNS3, KLF2, FBLN5, COL11A2, BDH2, IRX1, STX11, DYRK3, NNT, LPL, RAI14, PDE1B, ENPP1, ZNF10, KCNN4, PCF11, DKK3, PPIF, INHBA, ITM2C, CHODL, PXK, STAT5A, MEOX2, FGF1, H4C3, N4BP2L1, FICD, SFRP2, SGIP1, KLF6, NRARP, TRA2A, PLOD2, JUND, NNAT, CSRNP1, BOC, PPARG, CYP7B1, PTPRE, MAP1A, CRISPLD1, ISLR, CMKLR1, FAT1, BCL9L, SLC13A3, SRGN, ACTN1, NUDT4, ITPR1, RCSD1, GAS1, SEPTIN9, CCL2, CAPS, NRN1, IL17B, SNAI2, FGF7, CLU, C1QTNF1, TMEM47, TNC, FXYD3, FOXL1, HMGA1, FZD10, AMOTL2, PCDH18, STARD13, WWC1, MFAP5, VPS13D, RPS6KA1, CBR3, WEE1, ELF3, RRAS2, HAND2, FADS3, C11orf71, EPDR1, MMP1, TCEAL7, RASD1, HSPA4L, DNAJA4, EHF, MARCKSL1, ABCA13, FLT1, MXD1, LGALS8, S100B, JUN, IL7R, SCARA5, ODC1, LMO7, BCAT1, LCN2, VIM, CTSF, ADD3, PIM1, FLRT2, MAFA, EREG, UCP2, CHSY1, SLCO3A1, IRS1, LMNA, BHLHE22, SDCBP2, CILP, LUM, NPTX2, CFD, CSRP1, TRAK1, ARID5B, HES6, MECOM, DOCK9, TOB1, IFRD1, ZNF385B, RIPK4, SETX, SOD3, COL14A1, CCDC85B, EFNB2, TRIM8, NOG, BDKRB2, SLC20A1, MID1, MAP2K3, CTSB, IL36R, MPZL2, THBS2, CSDC2, CSF1, LMO4, OTUD1, LHFPL2, NOS2, PXYLP1, VEGFA, PPP1R1B, TNFAIP3, ACSL5, PDLIM3, RNF144B, BHLHE41, HDAC7, COL8A1, FILIP1L, CD83, SHISA2, MRPL18, CD70, PER2, ZFHX3, DLC1, PREX2, CYGB, HSPA6, CD274, DEPP1, HOOK2, PMCH, KLF5, PDP1, CDKN2C, ERG, NAV3, EMP1, GADD45A, DIO2, LPAR4, DUSP6, NDP, SLC7A2, ITM2A, LMO2, DLX2, UGCG, SH3PXD2A, TRPS1, ECE1, HLX, KITLG, ISG15, DOK1, TAC1, NTN4, STEAP4, FAM180B, FABP5, FRMD4B, GLUL, ARL4C, COL6A1, DUSP14, NEDD9, EGFLAM, ALCAM, CREM, REL, DTX2, MKNK2, TFAP2C, SFRP5, SNRK, THBS1, CRABP2, VCAN, CDKN1B, RSPO2, NFATC2, LRATD2, SDC2, GPR68, CDK6, NR4A3, TGFB1, PMAIP1, ALDH3A2, NID1, MTUS1, NFIL3, DIO3, IL11, MMP9, ZFPM2, CSRP2, RSAD2, SASH1, PHGDH, FGF10, ZBTB38, RHOBTB3, MAP3K8, DDIT3, TGFB2, IFI6, ACSL3, POMC, HIPK2, AEBP1, CADM1, TRPV4, RASSF8, SLC43A2, TIPE3, FAM241A, FOXP1, HSPA2, CD82, ATXN1, HEXIM1, ZNF503, SLC39A8, TIMP3, ARID5A, DPT, PARP14, RIPK2, SLC25A25, DHRS3, CX3CL1, PLA2G4A, PDLIM7, LIMCH1, WNT3, C3, PLAU, NTRK2, PTGER2, SQOR, CP, ADAMTS1, SAMD11, COL1A1, CREB3L1, RASGRP3, CXCL2, GPRC5C, DMKN, CNN2, SKI, IRF2BP2, CUBN, COL9A3, DAAM1, CLIC2, PHLDA2, ANG, HNMT, CAMK1D, ID3, FOSB, METRNL, CYBRD1, FAP, ITGBL1, FAM110B, TNFAIP6, ASPH, MBP, CLEC3A, EMP3, F2RL2, PELI1, ADAMTS5, KCNN3, UGP2, STEAP2, LEPR, PCSK7, EFEMP1, PTCHD1, BNIP3L, OXTR, MAOB, SELENBP1, SPTBN1, COL12A1, AMPD3, NFKBIZ, CALCA, SLIT2, POMZP3, PDZRN3, CITED2, CNMD, RHOQ, C17orf58, ASS1, GCHFR, PHLDA3, FLNA, JDP2, HIVEP3, HGF, KIAA1217, CDKN1A, TMSB10, PER1, B3GNT5, DENND2D, SMAD3, CHI3L2, SEMA4C, TBX3, NDUFS2, ARL6IP5, IL23A, TPM2, TRIM47, RCAN1, RETREG1, TRIB3, CCL13, RARA, CHAD, INPP4B, RPGR, TINAGL1, LTBP1, SERPINH1, SYNPO, EBF1, GCH1, GABARAPL1, NUAK1
